Paper: PMC10987549 (part 11 of 13)
Gene lists read by software from the paper's tables and supplementary files (Rummagene). Names were converted to human gene symbols, whatever the organism studied; row order is not kept.

Column: 41467_2024_46540_MOESM7_ESM.xlsx-KC4-gene_2
Genes (390): KLF4 ACSBG1 LMNA SPINT2 TALDO1 CYC1 EI24 APMAP CTSD JAK1 INSIG1 SOCS3 GJB2 CEBPD TNFAIP3 ENY2 FADS2 DHCR7 MRPS34 MSN ITPRIP PCBP2 SLBP ZNG1A HMGB1 SURF1 FAM174C BCAM TXNIP MT1E COL16A1 RNF187 NFKBIA TKT HSPA1A DAZAP2 RTN4 HADH SLC1A6 TTC3 MAP1LC3B SNX3 MPC2 NME4 IGFBP7 DUSP2 CXCL14 TIMM8B MPST ZFP36L2 TUSC3 IDH1 FLRT3 PDZK1IP1 COL18A1 SQSTM1 RARRES2 APOE HSPA8 AGPAT3 MRC2 PNPLA2 ACAD9 ANTKMT PPIF PXMP2 APOC1 GCSH EIF4A3 IFNGR2 PGRMC1 MDK ACSL1 CHCHD10 COX5A GAPDH HACL1 NDRG1 ALOX15B S100A8 TMT1A KLF6 KRT8 PRDX2 NENF HSP90AB1 TXNL4A HSPA1B CD9 TECR MRPL41 CSPG4 AKR7A2 TMEM91 TRAF4 FTL HMGCS1 CDC42EP3 C15orf61 GTF2I ADTRP SDC1 AK3 NAPRT ITPKC JUND SKP1 SAT1 CBLN2 C12orf57 MT1G PFN1 LGR5 HSBP1L1 IFITM2 FAR2 LTF MZT2B ACSL3 BAG1 MYLK PHLDA2 PTMS TUBA4A KRT79 SERPINB3 DAPL1 FAM3C FDX1 ALDH9A1 MOXD1 RAC1 SOX7 CREB5 BSG FTH1 EIF3F TIMP3 IFITM1 RAB4A PRDX1 CYB5A RNASET2 SAA1 ELOVL5 FAAP20 BGN MVK TSKU EDN2 NXPH4 PDCD2 POLR2L PALLD ME1 ACO1 SELENOP ADAM15 NTRK2 THRSP HSD11B1 JUNB C1QBP ROMO1 SELENOS S100A16 TMEM97 FABP5 SLC39A10 MRPS26 XBP1 MFAP2 S100A9 APP PGLS GUK1 SPINK5 DGAT2 SLC25A1 ARL5A SRSF7 UQCRC1 MGP CAT MIMS2 SERPINA3 TACSTD2 CALR ISYNA1 EMP1 LPCAT2 PGD TSPAN3 HINT2 S100A14 ACAT2 COMP HMGA1 RAMP1 CRIP1 RCN2 EGR1 UBE2D2 SOX15 WLS NDUFAF8 SRD5A1 PYURF GPT2 RAB5IF SRSF9 GRSF1 ALAD SERP1 CERS4 CLSTN3 GGH PPARG PMVK FLNA ZBTB16 GNB2 ARMC10 STUB1 MGST1 MSMO1 FXYD3 TMEM45A SLC31A2 PLIN2 GSTM1 DCXR S100A7 PDIA3 ETFA PXMP4 SERPINB1 IDH2 KLHDC8B KRT7 NUDT8 HMGN1 ACTN1 CRABP2 ANXA1 SPTSSA DYNLL1 SCARB1 LAMP1 TRAPPC5 PPDPF KDELR2 COMTD1 HSP90AA1 MYL9 PEPD GNPTG FOSB ECH1 TMEM219 ABI3BP MCAM CLTB GPC1 HOPX MT2A MECR SLC39A6 COMT RNF7 DMKN DHCR24 RNPEP ATP6V0C CTNNBIP1 NPDC1 ACADVL NUCLEOLIN MLEC KTN1 MTSS1 RHOB ATP5F1D LGALS7 CPA4 MZT2A AACS C19orf33 RHOD POLDIP2 YWHAZ ATP5MK SERPINB5 LY6D CCDC85B SLC7A5 ANXA8L1 SPECC1 CST3 EFEMP1 LGALS3 LAGE3 TM4SF1 MRPS15 UQCRFS1 IFNGR1 CISD3 TM7SF2 BBLN TAGLN2 ACAA2 ALDH3B2 HAGH SORL1 TPM1 PTOV1 ANP32B B2M ATP5ME DIPK2A CREG1 PYGL ACAA1 SYTL1 RANBP1 SLC4A7 C1R ATP5F1E LY6E SLC40A1 DEGS2 PRELID1 MCUR1 GJB6 ENTPD2 SFRP1 LGALS1 IFI16 TXNDC17 ISOC1 MARCKSL1 ETS2 IFITM3 STK17A HEBP2 HNRNPDL GADD45GIP1 DEFB1 MEST SEPTIN11 BRI3BP HILPDA ECHDC3 UBB MYDGF ATF3 FASN ALDH2 FDPS REEP6 SERPINB4 ITM2B TMED3 HLA-B NTAN1 PON3 GPX2 AGPAT1 METTL9 C1orf122 SLC7A8 SELENOW EBPL GRINA MTCH1 TMEM134 CIDEA SLC25A39 SDC2 ARF5 SERINC2 YBX1 ABHD14B TLCD4 CCT2 LGALS7B GAMT FGFBP1 MT1X SRSF3

Column: 41467_2024_46540_MOESM7_ESM.xlsx-KC4-gene_3
Genes (228): ATF3 LY6D CAV1 PITHD1 NFE2L2 CCN1 CCDC80 H4C3 IGFBP5 CD55 CRTAP TNFRSF12A PERP BTG1 SPINT2 RBM17 SERPINF1 ERRFI1 CLDN4 ITM2A DSC1 ZFAND5 LRRC59 CEBPD CD59 TMEM160 ACTB ARL6IP1 CCL19 BBLN DSP PDIA3 SACK1D HSPB8 EIF4A3 FNBP4 TPM4 DDX5 MZT2B EZR ZC3H12A FBLN1 ECH1 COX5A S100A7A SERPINB13 LRPPRC LTBR IL32 RAC1 TRAP1 ANXA1 SPCS2 ACTN4 GNB2 ID3 KLK10 STAT3 TMEM91 COL1A1 COL1A2 C1QBP ATP5F1D CDKN1A CYC1 EFNA3 DSC3 TRAPPC5 IGFBP4 COMT IDH1 NDUFAF8 TNC IFNGR2 NR4A3 PPP1R15A ARF5 DEK EPHX3 MRPL41 CKAP4 JUNB KLC3 NDFIP1 TXNDC17 EIF3E CD24 TECR LMNA CCDC85B KRT5 PPM1G SYPL1 DMKN NENF PLAC9 NFKBIZ CFD PRELID1 TNFRSF18 HNRNPU LRRFIP1 FOSL1 CD151 HNRNPAB YBX1 CCL27 CD9 LRRFIP2 CD47 NCOA7 SERPINB3 ALDH3A1 FGFBP1 UBA52 PIM3 PFN1 MMP7 SYNGR2 SUMO2 ALOX15B ZFP36L1 LAPTM4A NDUFS5 TUBA4A COL3A1 HLA-B HMGN1 KLF3 S100A9 NTRK2 EGR1 PRDX5 MDK SPRR1B SOD2 ADIRF BTG2 C1S KRTDAP NAMPT SERPINB5 FKBP4 VCP GADD45GIP1 S100A2 IER3 AHNAK2 ANAPC16 PPP2CA BAG1 ARL6IP5 EVA1C GOLGA4 S100A7 UQCRFS1 BGN MT2A FTH1 CALM1 TOMM40 H1-4 MRPS34 GUK1 GSTM1 VIM ELF3 AHNAK CEBPB JUP ETS2 SFRP1 SRRM2 DCN RGCC KRT10 PTMS PLEC NFKBIA CHI3L2 ITM2B TACSTD2 CUL4A BTG3 COL16A1 CST3 NR4A2 IFITM2 SPINK5 CRIP1 TUBB2A CXCL12 IVL S100P CXADR P4HB ZFP36 LY6E AREG PPL PKP3 JUN NR4A1 EIF5A MCL1 KRT1 CA2 MT1X PRDX2 S100A8 HSPA8 GPX2 DUSP2 ABI3BP TUBB4B C1QTNF12 CLTB SBSN ALDH2 ZFP36L2 LTF CAST TOB1 RANBP1 TYMP IFITM3 NCOR1 RASD1

Column: 41467_2024_46540_MOESM7_ESM.xlsx-KCpro-gene
Genes (558): FDPS EIF4A1 DBI COX7B CCT5 ECSCR IGFL1 EIF4G1 MRPL12 LPCAT3 NR2F2 NME2 TXN GNA15 COXFA4L2 NDUFV2 CPE DNAJB6 CALML3 PIK3R1 POP7 TSPO SPINT2 NDUFB8 RUVBL1 TOMM6 MTX1 MYH9 SLIRP PSIP1 VKORC1 IFNGR1 CCDC137 TPD52L1 TMEM208 NUTF2 NAXE SBSN APEH DHX29 TUBA1C CHCHD4 ATP5F1C POLR2H ATP5PF NDUFS7 TKT S100A2 NMI NDUFC1 NDUFB9 HNRNPF FN1 UQCRH CIMAP1B TMEM33 TMEM54 VDAC1 TIMP2 FBLN2 TRIM29 TPBG SNRPF NDUFAB1 CCNB1 ATP6V1F CHCHD2 TNFRSF12A CCT7 PHB1 FTH1 SVIP AK2 SACK1D KRTCAP2 DNAJC7 PRSS22 RNASEK MICOS10 CLCA2 SREBF1 PKIB HSF2 NRBP1 APEX2 PA2G4 YWHAB TIMP1 ALDOA CLTA PRELID1 TGFBI STOML2 SCCPDH HSPA1B SPCS1 HSPB2 LTBR SOD2 REEP5 TOMM5 LRRC59 MX1 C19orf33 HBEGF STXBP6 TIMM8B COL27A1 NOP16 ENO1 NDUFS6 SF3B5 UBE2D3 MFAP2 LMNA HSPE1 SQLE SULT2B1 CLTB AQP3 NMU PRMT1 MRPL51 ZBTB16 PSMB2 ACP1 PPDPF DKC1 AGR3 IFI16 PTK6 TOLLIP PSMC4 NHERF1 GSTM1 TP63 KTN1 S100A8 CD9 MRPL27 DSG3 CALML5 EMC6 MGST2 SUB1 UGT1A7 MRPL52 EIF2S2 CCT3 DCUN1D5 APRT C12orf75 TMED10 PSME2 FSTL1 RHOC C8orf88 FXYD3 CERS3 TYMP SRSF3 CBR1 PARP9 BCAP31 OTUB1 FKBP1A COX8A TAGLN2 NDUFA7 MRPS12 IFITM1 ALDH3A1 PPIB ORMDL2 KRT16 EMP2 GJB5 CRYAB GNG11 S100A16 MAPK13 UCHL3 PYGL CDH3 RAN GPATCH4 EBNA1BP2 LDHA IFI6 S100A4 MDFI PARK7 EIF3I GGT5 COMTD1 PYCARD ATP5MC3 NAA20 EEF1E1 DDX39A FHL1 ATP5PB JPT1 CDC42EP1 LY6D NPM1 CD55 TRIM7 PRSS3 PKP3 ID4 PSMA4 CIAPIN1 SSBP1 LAMTOR5 RAB18 FBLN1 NDUFB3 COQ9 NDUFC2 ADRB2 CTSD RACK1 DDX3Y COX5B GSPT1 PTGES STAT3 CDCP1 PSMB3 TIMM13 HSD17B10 UQCR11 NPM3 CDC25B FSCN1 MRPL41 HSPA1A MRPL4 GALNT6 PLPP1 PPP1CA MIB2 CTSB ARPC5L PRR13 COX6C EFEMP2 CACNB4 IFITM3 GYPC PCBP2 RAB38 COXFA4 SAR1B UQCRC1 BNIP3L SH3BGRL3 GIPC1 SPINK5 CKAP4 CISD3 CNIH4 AKR1B10 ANXA7 LSM7 KRT6A HSPH1 SERPINB13 SLC38A5 SERPINB3 SERTAD1 PLSCR3 PSMD11 SERF2 MFAP4 ATP6V0E1 ARHGEF26 ZNF593 MRPS35 C11orf98 PUF60 IMP3 FABP5 SLC39A6 PGD EIF2S1 PGK1 CSTB CTSC MIF EXOC3 SGK1 TIMP3 MRPL58 DTYMK PSMD2 ABRACL PSMG1 MTCH2 SLC7A5 APOE SERPINB6 UBE2L6 MVP TSPAN2 LGALS3BP PDLIM1 JUP ANGPTL4 CNN2 RRS1 GCHFR MAP1LC3B ATP1B3 ATP5MK BSG NDUFB10 LHFPL6 COX4I1 ANKRD12 PTN DUOX1 SERPINB1 AURKAIP1 KRT5 RAB25 SURF2 CNIH1 MRPL42 WDR83OS HIGD1A SPRR2A NME1 BAX ATP5MJ CTSH BTG2 MPHOSPH6 ATP6V0B CA2 S100A11 TOMM22 EIF5A MEF2C PLIN3 PKM SLC25A5 NDUFS5 PTGES2 ATP5MG CD44 CD74 PPP4R1 KLK8 TALDO1 CDK2AP2 DDX21 PDZK1IP1 SRP19 PHLDA2 CHCHD1 COX6A1 TUBA4A COX7A2 ZBTB20 ANG SNRPE TRMT112 GOT2 UQCR10 SDC2 NACA PSMA3 SCAND1 TMEM45A CCT6A ALG3 PSMA6 ATP5PO BUD31 ATP6V0D1 MRPS34 HPGD FCGRT PPIA TRIP6 SH3YL1 TRAPPC6A TWF1 CLEC2A MRTO4 TUBA1A SLC25A3 NDUFA13 SDHC GADD45B NDUFS8 PSMA7 PRPF40A KLK10 TMEM147 LYPLA2 EIF3K SPTSSA LMAN2 BAK1 GPI MRPS21 GJB2 TMEM40 ATP6V1D PLP2 AOPEP LTB4R2 GSTM2 GLRX3 LGALS3 S100A10 GSDMC CTHRC1 LDLR AIMP2 CD24 IGFBP7 TCF4 GRN PHB2 VSNL1 COX6B1 AP2S1 PER1 CELF2 ZNG1A EEF1A1 SEC61B CRABP2 PPA1 UBE2L3 GPR15LG ECHDC1 KPNA2 PRXL2A EPS8 DRAP1 EIF6 CNBP RTCB ZNRD2 ATP5F1B MYL12B LTF POLR2G NDUFB7 MPZL2 LYPD3 TSC22D3 TMEM79 TYMS EIF4EBP1 CIAO2B TFPI KRT14 F12 RAB7A HIBCH NOP10 CRIP1 NUDT22 DSC2 SNU13 IFI30 VAMP8 NHP2 TRABD GSTO1 HSBP1 SPRR1B MRPL16 CSNK1A1 UQCRQ GHITM FGFBP1 SERPINB4 TUFM NAA10 PGAM1 ZC3H6 IFI27 LAD1 MRPL20 GFUS BAIAP2 CIRBP ADRM1 ATP5MF FBXO32 COPE LIMA1 HM13 SFN KRT10 TMX2 CAPN1 HSP90AA1 HYI PSMD6 RHOD UQCRC2 UQCC3 S100A9 MRPL34 MT1X ACTN1 ATP5PD PSMB5 ELOVL1 LTB4R CISD1 AUP1 ATP5ME TMEM9B LYPLA1 EXOSC4 ETHE1 SYNE1 RAMP2 FAM110A WDR18 MRPS15 TRIM47 MRPS25 NDUFB2 CYCS PSMD7 C1QBP SNRPC SELENOP LAMTOR2 GSTP1 ANKRD36C DDX56 PPP4C MIEN1 RNASE4 COPS9 EHF MRPS16 EIF1AY MRPS6 ZNF706 IER2 TNFSF10 TNXB PSMB1 TIMCC MRPL14 TXNDC17

Column: 41467_2024_46540_MOESM7_ESM.xlsx-KCpro-gene_1
Genes (634): VAPA PYURF SDC1 YWHAH SAP18 TRIM59 STMN1 HEXB CHCHD10 GLTP HNRNPAB RRP1B FAM174C METTL26 ZFAND5 ADIPOR1 IFITM1 LY6D CEBPD IGFBP3 MCUR1 HMG20B H2AZ1 COL1A1 H3C3 TSPAN3 SKP1 ADK SRP14 HINT1 MACROH2A1 PMP22 HSPD1 RBM17 RAN IL1RN TSPAN13 TRAPPC5 LSM5 ATP5F1D KCNK6 H1-10 SRD5A1 NIPSNAP2 CDKN1A STUB1 PAIP1 ATP1A1 ERRFI1 POMP AOPEP SRSF4 TRIM7 CD55 HOPX RCN2 MICU2 MT1E HINT2 SRRM2 DUSP2 PTTG1 PDLIM2 LGALS7B GRB2 CRTAP EIF3E APCDD1 KLK10 C15orf61 UBE2J2 TMEM54 SF3B6 GNB2 PHLDA2 MAF HRAS PPP1R15A HBEGF ESD ALDH2 FBLN1 DESI2 UBE2G1 COTL1 ANP32B H1-4 FOSL1 NPDC1 SRD5A3 ITPKC TRAF4 ARPC5 PNPLA2 RNPEP CIMAP1B SUDS3 SERPINB2 NPC2 PGLS VPS4A SLC25A39 EI24 TNFSF10 NME4 EIF5A HLA-DRB1 UBE2S XBP1 VCP HLA-DPB1 RHOD C1QBP FBXW7 KCTD1 CHTF8 H2AZ2 BTG3 ZFP36 SPCS2 SELENOW HES4 TIPARP HSPA1A CISD1 SERPINB13 S100A16 SAC3D1 MORF4L2 UBB SIGMAR1 COX7A2L PGP FTH1 ISCU CD74 MAGOH NDFIP1 BBLN SYNGR2 CRIP1 CCL27 EPHA2 KLF3 GADD45GIP1 H3C2 NSD3 KLHDC2 SYT8 DSP PITHD1 NELL2 CRABP2 VAV3 C12orf75 MZT2B DAZAP2 SPRR1B USP14 H1-5 ACTN1 IFITM2 RNF149 COX6A1 PFN1 BAG1 CLTB MIMS2 LGALS3 ANGPTL4 PPP1CC IGFBP7 CKB LTBP3 MMP24OS SH3GLB1 ZNG1A H1-2 YWHAZ IDH2 BTG2 HLA-DRA S100A9 MYL12B LRPPRC PDLIM4 SDHD NSMCE4A MAD2L1 RBM8A H3-3A FDX1 CRELD2 PLK3 GLRX5 EBPL LTBR TM7SF3 SOD1 GCSH ODC1 TRAP1 ZFP36L2 TXNIP PPM1G H4C3 N4BP2L2 DAD1 BHLHE40 RAC1 PRELID1 SMARCB1 ZNF750 UBE2D1 SOD2 DNAJC1 GTF3A FAM50A ZPR1 B3GNT2 PIM3 PLBD1 P4HB H2AC14 DPP7 HSP90AB1 BOP1 HMGA1 NDUFC2 TNFAIP3 HMGB2 SMCHD1 CKS2 ANKLE2 DYNLL1 PSIP1 GJB6 ATF3 POLDIP2 PSMA4 COX5A ARL6IP1 HMGN1 RNF187 GPBP1 FOSB GRSF1 SEC61G KDELR2 ATP1B3 PSME2 CAV1 NCOR1 NFKBIA PI3 FERMT1 POLR2K TIMP1 LAPTM4A GNPTG CST3 PCNA SRSF3 BCL3 HSPA1B THBD SDCCAG8 CTSC CYC1 HLA-DPA1 JTB HACD3 PRC1 ELAVL1 KLK8 CEBPB NAXE SOCS3 NUDT8 PDF NDUFAF6 NCBP2AS2 SRSF7 LAGE3 KLF6 ID1 MZT2A FKBP4 MDH1 PDIA3 LMNA TMEM183A CNIH1 RAP2B PTGES2 MRPL41 POSTN AREG CCL2 IGFBP4 AK3 BAG3 KRT1 EPN1 ZDHHC3 RNF11 PTOV1 BCL11A JPT1 PRDX1 ARMC10 GAMT ZYX HMGN2 CFD UBXN4 H2AC12 SEC61B TOMM40 CSRNP1 MRPS26 ENY2 CCND3 BCL7C TAF10 CDIPT KTN1 MYDGF TXN KRT6C CALML5 CREG1 RELB KRT17 CSTA CENPA CD164 HOXC10 MX1 SELENOP MKI67 RHOV S100A8 NFKBIZ ERH KLF4 VPS29 HSBP1L1 S100A7 CCDC85B MRPS34 TNFRSF18 PIGX R3HDM4 SLC25A1 SPG21 TMEM165 KLK11 ZNF511 H2AC16 MAP7D1 APP DSC1 SNX3 ABHD12 MARCKSL1 ARPC5L SLURP1 PSMB3 LRRFIP1 CDK1 SERP1 CCN1 POLR2F CKAP4 ACAA1 MCUB COX4I1 NDUFAF8 CIRBP PPP2CA EGR3 H4C6 ATP6V0C SPRR2A PIM1 CUL4A PMAIP1 CDC42EP1 PHLDA1 PLAU PKP3 YBX3 SHARPIN VIM FAAP20 AGPAT2 MAP2K3 EGR1 YWHAQ PSMA3 UBE2E3 LDLR IFI27 JUNB HMGB1 HEBP1 UBA52 LTF MPST CPNE3 PWP1 REEP3 MAP3K8 IMPA2 GAS2L1 PDCD2 MAP1LC3B UBC ACADVL ANXA11 LITAF CXCL14 RNF126 JUP CAST S100A10 CDT1 ADAM15 PPP1R14C SMAP1 JAK1 ITM2B EEF2 CALM2 LYSMD2 GRINA TTC39C CD9 CALML3 ITPRIP GPR15LG SLC38A2 C5orf24 MCL1 MRPS21 TUSC3 PDZK1IP1 HAGH SGK1 ARL4A KRT5 GUK1 NUSAP1 COQ2 PYCARD AQP3 RND3 CALM3 HSF1 LGALS7 EMP3 AKT1S1 ID3 GM2A TFG TYMS SRSF9 EIF2AK1 RNASEK LRRFIP2 PPIF NFE2L2 SSRP1 TMEM50A TMEM160 ALDH3A1 EMC8 H3-3B SRM DKC1 IFI6 RANBP1 RGCC FNTA DEK CISD3 MMP28 TYMP TOLLIP NENF TMEM123 NBL1 RRAGA UBR4 ANXA4 SPCS1 EIF4A3 KIF20B MRPL23 HDHD5 SUMO2 SERPINB4 PERP SLC39A6 SBSN RAB5IF S100A11 WDR83OS RCOR1 YBX1 KRT10 ATP5MC2 SLC16A14 TXNL4A AFG3L2 MBP INPP1 MYL6 HEBP2 EPN2 ABRACL TMEM59 UBE2D2 EMD INSIG1 SLBP PAXX AHNAK NR4A1 H2AC13 TACSTD2 H1-1 NT5C SNRPD1 ZNF580 TMBIM6 UQCRFS1 BBC3 CLEC2B MT1G TBCA GJB2 ANXA8L1 NEDD8 PLAC9 CTNNBIP1 ANXA8 B2M ZNF296 BANF1 UBA2 CDC42 VAMP8 PPDPF GAS6 SPAG9 LAMP1 ACAP2 PPP1R14B CA2 AKR7A2 IRF6 MTCH1 IER3 EMP1 DST EZH2 HSPA6 TMBIM1 KRT6B LURAP1L COMTD1 PCBP1 SSU72 SEPTIN7 SRP68 GTF2I ARF5 GET4 PTMS SOCS1 RAB4A SURF1 CENPF CD47 CD59 ARL6IP4 FABP5 CD24 DSC2 PPL NUCKS1 FGFBP1 ZC3H12A ICMT REEP4 OVOL1 METTL9 SYPL1 PSMA2 MPG ARL5A SLX9 DUSP1 MGST3 UHRF1 PTGES3 IFITM3 PPIA IFNGR2 EIF4E TUBB2A ZFP36L1 RHEB ETS2 SQSTM1 KDSR H2AC11 CENPW TSEN34 SUB1 EIF1AX NAPRT SRSF10 TINCR ATP6V0E1 KRAS JUND TMSB4X HSP90AA1 EPHX3 PEDS1 MAL2

Column: 41467_2024_46540_MOESM7_ESM.xlsx-KCpro-gene_2
Genes (253): ZFP36L2 RANBP1 DEK CD74 GLTP IGFBP3 HSPA1B TXN YBX3 CD47 PDZK1IP1 TNFAIP3 KLF6 TACSTD2 TYMP PNRC1 PPP1R15A TAF15 RNF187 EGR1 YBX1 PDCD2 FOSL1 HOPX ACTN1 FGFBP1 CBR3 HSPA5 ODC1 SERINC2 CEBPD CIRBP ITM2B H2AZ2 IFI27 GNB2 DUSP1 SRSF9 BCL3 JUNB NUDT8 IMPA2 ARPC1B ZYX NFKBIZ RNPEP ZFAND5 C12orf75 SERPINB2 PPM1G NFKBIA ATP6V0C MCUB LMNA HMGN1 FAAP20 ATF3 CEBPB CLTB RAC1 SRRM2 TXNIP FTH1 SOCS3 SAT1 ATP1B3 FUS PGLS SERPINB3 KLF4 MRPL41 MRPS34 HSP90AB1 LAPTM4A AKR1C1 MZT2A SACK1D ZNG1A TMEM160 RAB5IF MT1G CALML3 FOSB TENT5B ARPC5L KRT1 HNRNPA2B1 FABP5 SNX3 HSPA6 YWHAZ HMGB1 SERPINB5 LAGE3 AGPAT2 CTSC CKB SFRP1 IFITM2 KRT17 LGALS7 ATP5F1D CASP14 TAF10 STUB1 HSPA8 HEBP2 MCUR1 KRT10 NR4A1 LTBP3 MKNK2 ARF5 SQSTM1 PPP1R14B TSPO NDUFAF8 NRARP GRINA MTCH1 PRELID1 NME2 GADD45GIP1 HSPB1 PCBD1 COX5A COMTD1 KCNK6 ITPKC PPIF ZFP36 HSPA1A RND3 EIF4A3 TRAF4 DNAJC1 CCDC85B MAP1LC3B KRT6A MMP28 AKR1C2 CD55 ATP1A1 ITGA6 ANP32B CST3 GAMT UBC C1QBP SLBP IER3 SERP1 KLF3 CYC1 CDC42EP1 BCLAF1 MT1X SLC38A2 SMC1A CTNNBIP1 PSAT1 JUND DSP NET1 S100A10 HSPD1 DCN PTMS MT1E HSP90B1 S100A7 YWHAH METTL9 UQCRFS1 TRIR PITHD1 TRAPPC5 GLRX5 TYMS SFN NT5C CSRNP1 KCTD1 MZT2B CXCL14 PLAU BTG3 MAP7D1 S100A14 TXNL4A RCN2 PIM3 RHOV IFFO2 ORAI1 SERPINB4 EBPL CCN1 FAM174C KRT16 ARMC10 CALML5 BGN TINCR RAP2B NBL1 SLC25A1 EDN2 IDH2 SEPTIN7 LRRFIP1 ARGLU1 DNAJB1 GJB2 MMP24OS GAS6 CENPA KRT6C HSBP1L1 KDELR2 HRAS NPDC1 IFNGR2 CHCHD10 NME4 IL1RN MARCKSL1 JAK1 BAG1 UBE2S GUK1 PFN1 RBM17 SOCS1 EPHA2 KTN1 GJB6 RAB4A PSMB9 GSTM1 NENF NAPRT AKR1B10 AKR7A2 ETS2 TMEM54 RHOD PLTP VKORC1 KRT6B PKP3 AREG NUCLEOLIN

Column: 41467_2024_46540_MOESM7_ESM.xlsx-KCpro-gene_3
Genes (288): FABP5 DDT TOMM40 RBM17 PGD TMEM160 PGLS GOLGA4 LAMA4 B2M FTH1 SBSN PITHD1 HES1 LGALS7B SULT2B1 LGALS7 H2AC12 ALDH3A1 CCL2 S100A11 VPS4A EEF1D CNIH1 SFRP1 CKAP4 SFN BTG2 SEC61B ANP32B FKBP4 H2AC14 SERPINB3 DST VAMP8 DSC3 TXNDC17 MCL1 CYC1 SERPINB5 UQCRFS1 H2AZ1 ANXA8 GADD45GIP1 ACTN4 TACSTD2 NEDD8 ERRFI1 CTNNBIP1 RAB5IF NPC2 GCSH TNFSF10 ETS2 CSTB TIMP1 ATP5F1D DSP GJB2 MYL12B S100A9 IGFBP5 AQP3 PSMB8 KLF3 ETHE1 SLC16A14 KRTDAP CSTA CD24 EIF4G1 C1QBP GTF3A TXN H1-1 STMN1 LAMTOR4 NFIB SAT1 PSMA4 H1-5 CCL27 PMP22 SERPINB4 BAG1 S100A10 GNB2 PNRC1 CRTAP APOE SAP18 ANXA4 ANGPTL4 HMGCS1 KRT1 DYNLL1 MX1 COL17A1 DEK CA2 H4C3 SERPINB13 VCP TSPAN13 TMSB4X ZFP36L2 JPT1 KLK8 KRT16 UBB PSME2 NFE2L2 EIF4A3 HNRNPAB H2AC17 ATF3 PFN1 CD59 MGST1 KRT6C GM2A ITGB4 AKR1C2 CFD H3-3A CLCA2 NFKBIA TRAP1 PRELID1 SYPL1 SLC39A6 RELL1 NDUFS5 KLK11 MZT2B CD55 MRPS26 PSAT1 H4C6 EGLN3 GPI PDIA3 PSMA2 CENPW VSNL1 S100A8 PSMB9 EMP3 P4HB MRPS34 TRAPPC5 DSC1 LAMP1 BCL11B APP SLC25A39 H2BC18 SMARCB1 RANBP1 MRPL41 HNRNPU RBX1 TMEM123 NUCKS1 ACAP2 UBE2C CDK1 HMGB1 CTSC CAST SLBP H2AC16 SLURP1 PPM1G AHNAK H3-3B ITGA6 EZR GFUS NUDT8 S100A7A SUMO2 MAF PSME1 PALMD GOLGB1 CLEC2B IDH2 ADAM15 H3C2 LY6D HSPA8 COX5A HMGN1 EEF2 PLAC9 YBX1 ARL5A PDZK1IP1 AKR1B10 PLTP KLK5 EIF5A VIM SSRP1 PPIA UBR4 AFG3L2 LTF FBXW7 CASP14 CD9 IFITM2 NFKBIZ ARL6IP1 CKS2 HMGN2 CALML5 ARPC1B PI3 RBP1 H1-2 FGFBP1 IVL ALDH1A1 HLA-C S100A7 ALDH2 ID3 JUP IFI6 SPRR2E LURAP1L VKORC1 WDR83OS KRT10 KIF2A POLDIP2 PABPC1 FGFR3 MGST3 DDX5 NDUFAF8 HSPA4 ERH BTG1 CALML3 IFITM3 H2AC13 EPHX3 KRT5 H2AC11 SUB1 ITM2B CST3 SPRR1B IFITM1 GJA1 DUOX1 FOSL1 GPR15LG RHOC KRT6A H1-4 LGALS3 CKS1B HINT1 EGR1 LAPTM4A HMGA1 CALM2 TYMS MYL6 H3C3 KLK10 POSTN CISD1 C15orf61 SERPINB1 BTG3 CAV1 SERF2 AKR1C1 PTTG1 DUOXA1 LITAF CCDC80 PSMB10

Column: 41467_2024_46540_MOESM8_ESM.xlsx-T1-gene; 41467_2024_46540_MOESM8_ESM.xlsx-T1-gene_1
Genes (178): CRIP1 DUSP1 BAX EML4 FAAP20 JUN SLC2A3 IKZF3 SLC4A7 CORO1B NDUFS5 HNRNPA3 TUBB HSP90AA1 APP LNPEP RESF1 CD7 CALML5 XRN1 CYBA CSF2 LCP1 IL13 PTPRCAP CHORDC1 IQGAP1 CD8B NENF CCND3 GPBP1 CAPG TMEM123 MAP4 HLA-DQB1 ATL3 SRSF2 CHRAC1 WIPF1 BTG1 STOM DDX3X EIF4G1 IL2RG NIBAN1 CAP1 MOB1A UBC VIM LIME1 TSC22D3 PDCD4 SF3B1 FTL TPM3 NDUFA13 EGLN3 PGK1 ETNK1 MSN ACTR3 MZT2A YWHAZ HCST RCBTB2 STAT1 STUB1 EZR RGCC GOLGB1 PKM ZFP36L2 PTPN13 NICOL1 FTH1 TAPBP HNRNPU HLA-DRB5 IFI27 MYH9 MIIP ITGAE CDC42 CALML3 HSP90AB1 HSPA1B XRCC5 ADAM19 PRRC2C COTL1 SMC1A SPRR1B IL22 ACTR2 CXCR4 PET100 UTRN NUCLEOLIN PNRC1 HSPA1A ARCN1 CCDC85B RAP1B HPGD HSP90B1 PHLDA1 S100A10 ZYX BCL3 CHST12 CD96 CCND2 CCR10 PPDPF SRPRA IFI6 CLDND1 DNAJB1 HNRNPA2B1 TRIR AHNAK CASP8 PTPRC JUND BHLHE40 RNF213 ATP5F1D PDIA3 VCP COX7C SPTAN1 IFITM2 TIPARP HSPH1 HLA-B BRD2 CD52 GZMA VPS13C KPNB1 HERPUD1 EIF4G2 CDC50A SYNE2 STAT3 FABP5 CCR6 CSDE1 ANTXR2 ISG20 CALR SBSN SOCS1 SLC38A2 MBNL1 NOLC1 MACF1 IPO7 TRIM22 CANX NOP53 USP15 RAD21 SPSB3 RSRP1 CLTC CRIP2 CST7 HSPA8 AHR CLIP1 AREG CSTA CCR4 PTMS DUSP2 HSPA5 SERPINB5

Column: 41467_2024_46540_MOESM8_ESM.xlsx-T2-gene; 41467_2024_46540_MOESM8_ESM.xlsx-T2-gene_1
Genes (73): CMTM7 CD96 TMEM123 FABP5 FTL CALML5 CYBA PDCD4 HSPA8 IFI27 EIF5A DDX3X SOD1 NOP53 CALML3 BHLHE40 JUP ZFP36L2 VIM SF3B1 HLA-B PET100 GABARAP STUB1 ACAP1 CANX LCP1 CSTA SERPINB5 KRT14 S100A16 HSP90AB1 AHR NDUFS5 STAT3 LIME1 SPRR1B CRIP2 TRIR TMEM258 MAL ENO1 ZYX YWHAZ S100A10 ARHGDIB HSPA1B EML4 GMFG FAU HNRNPU COTL1 AREG SBSN S100A8 STAT1 IFITM2 REX1BD CMTM3 CXCR4 HNRNPA2B1 HNRNPA3 PTPRCAP MZT2A BTG1 CCDC85B CD7 IKZF3 HSPA9 RESF1 SOCS1 EEF1D HLA-DRB5

Column: 41467_2024_46540_MOESM8_ESM.xlsx-T3-gene; 41467_2024_46540_MOESM8_ESM.xlsx-T3-gene_1
Genes (83): IFITM2 GMFG CCDC167 FABP5 FMNL1 LAMTOR4 HNRNPU CYB5A GNB2 CORO1A CST7 NOP53 HSPA1B YWHAH JUNB NDUFS5 PCM1 TBC1D10C SOCS3 GDI2 ALOX5AP SBSN HLA-DRB5 BAX HNRNPA2B1 SERPINB5 CALML5 CD96 IFI27 LIME1 ADGRE5 TRIR NUCLEOLIN CD52 CSTA CXCR4 MZT2A ARPC1B S100A10 CALR TIMP1 CD99 LTB PTPRCAP DUSP1 HSPA1A COTL1 TMSB10 SIT1 CYBA CORO1B CMTM7 CRIP1 MX1 HSP90AB1 YWHAZ LCP1 CD70 TUBB MT2A ISG20 SRGN ZFP36L1 SPRR1B CD3E GLUD1 LGALS1 BTG1 TUBA4A DUSP2 SF3B1 CKLF NCOR2 RGS1 HLA-B CMTM3 SUN2 CD27 CD3D EIF5A FTH1 NDFIP1 GNLY

Column: 41467_2024_46540_MOESM8_ESM.xlsx-T4-gene; 41467_2024_46540_MOESM8_ESM.xlsx-T4-gene_1
Genes (76): LITAF BLM HLA-DRB1 BTF3 TNFAIP3 FABP5 RCBTB2 CST7 HLA-DRB5 AHI1 SUMO2 CD74 BTG1 CSTA EGLN3 CD9 IL32 PDE3B CD7 SBSN CXCR4 HSPA1B HLA-B C12orf75 CLEC2B CYBA HLA-C ITM2A SPRR1B GNLY ACAP1 ARHGDIB PTPRCAP GZMA SLC1A4 ISG20 NOP53 NUCLEOLIN RGCC IL13 CD96 HLA-DQA1 PTMS ZFP36L2 COTL1 ACTR2 HSP90AB1 KRT7 EIF5A CALML5 AREG HPGD IFITM2 GZMB PDCD4 SERPINB5 HLA-DQB1 UBC FGFBP1 BIN1 CCR10 ALOX5AP CORO1A CALML3 HSPA1A CD3D CD27 TSC22D3 TLE5 ZYX FMNL1 IL22 DDX24 LIME1 AHR FXYD7

Column: 41467_2024_46540_MOESM8_ESM.xlsx-T5-gene; 41467_2024_46540_MOESM8_ESM.xlsx-T5-gene_1
Genes (21): TLE5 LIME1 HLA-B STAT1 GEM PTPRCAP FABP5 PFN1 DUSP2 HSP90AB1 S100A8 ICAM3 HLA-DQB1 CYBA ATP5F1E TRIR SPRR1B HLA-C MZT2A CD99 HLA-DRB5

Column: 41467_2024_46540_MOESM8_ESM.xlsx-Tpro-gene; 41467_2024_46540_MOESM8_ESM.xlsx-Tpro-gene_1
Genes (292): BIN1 SMIM26 KLRK1 CRIP1 ROMO1 TMUB1 GBP1 ARLN MPC2 GRK6 TLE5 IL32 PTPRCAP RAB5IF CBX3 CAPG SUB1 ATP5F1D ABI3 FDX1 API5 HSPB1 MAP4 GNAS ATP5MC2 ANXA5 FMNL1 TESC NCOR2 TRIR GNLY TNFRSF4 PSMB9 TSTD1 NOP53 NOSIP TAF15 NT5C PFDN5 HYI XBP1 CST7 TMEM160 BLOC1S1 NDUFB7 UQCR10 LGALS1 AREG HSPA1B SCAND1 COX8A DUSP1 GDI2 DUSP2 AHNAK UFC1 PDE3B GABARAP NUCB2 RBX1 ZYX JTB MSRA UHRF1 HSPA8 SAC3D1 NDUFA1 C12orf75 SPTAN1 SOCS1 COXFA4 MMP24OS SRSF2 COX7C PSMA7 TAGLN2 CENPW HINT1 MSN PKM CD52 TSPAN5 SERF2 GMFG TMEM245 NDUFC2 CLTB TNFRSF18 SRSF9 H2AZ2 YBX3 HNRNPK NPM1 FAM174C ANXA6 IFITM2 CDT1 TPM3 NONO LAMTOR1 PTMS IQGAP1 DDT CKS1B ATP5F1E HNRNPA3 BAX SOD1 PET100 NFATC2 MRPL18 HCST DNAJC1 NKG7 TXNL4A LEPROTL1 DGUOK TERF2IP JUNB PHPT1 RGCC NDUFS5 CD6 CARHSP1 GUK1 INCENP ID2 JUND NENF H3-3A FAM50A ITM2A COX6A1 NICOL1 RAB2A TMSB4X NDUFA13 DDX5 ABCG1 FUS CALM1 FAU IFITM3 PDIA3 DCXR ZFP36L2 MZT2A LCP1 GZMA CALR RAC1 SSR4 ESYT1 PSENEN HSP90AB1 FKBP8 ACTN4 UQCRFS1 SIRT7 CD7 TPM4 GPI ISG20 BCL3 GSTM1 YWHAH LIME1 PFN1 NDUFA12 MRPL33 NQO2 NDUFB2 TRAPPC1 RBBP4 TFPT BID TXN MCM2 MCUR1 NDUFB4 TMSB10 S100A11 CMTM3 CCND3 ANAPC11 CLEC2B ATP5MG MLEC PSIP1 SMC1A MT2A CSTB NOP10 TTC39C CAMK1 DCTN3 NUCLEOLIN EIF4H COTL1 CAP1 LAMP1 ITM2B HLA-B EZR GNG5 GZMB TOMM40 HNRNPA2B1 STK17A S100A10 ATP6V1G1 SLC25A1 EIF3F ALOX5AP VIM ELAVL1 PCBP1 STUB1 TMEM258 CD8B BOLA3 CYBA BTG1 ATP6V0C PNRC1 FAAP20 EMP3 MRPL57 SNX3 CSDE1 DDB1 NPDC1 TGFBR2 ELOC COX7B CANX EMC7 TPGS1 UBE2S PNPLA2 YWHAZ ZFAND5 TBCA CISD3 HNRNPU ANKLE2 SMDT1 CKLF ATP5MK RNF145 HSPA1A PPP4C CD3E CD3D H1-10 NDUFA7 COX6C SH3BGRL3 SLBP PIN4 EIF4G1 ATP6V1F OST4 TUBB FLNA SERPINB4 S1PR4 PIM3 SRGN RAD21 GLUD1 EEF2 CCDC85B DRAP1 CERK MYH9 EBPL HLA-DRB5 FTH1 CD27 YBX1 SLC2A3 VAMP8 MZT2B NAPRT COX14 GNB2 PPDPF CD8A SIT1 MIEN1 PRPF8

Column: 41467_2024_46540_MOESM8_ESM.xlsx-ILC-gene; 41467_2024_46540_MOESM8_ESM.xlsx-ILC-gene_1
Genes (6): PHLDA1 GNLY CD70 HLA-DRB1 ACTA2 CRISP3

Column: 41467_2024_46540_MOESM8_ESM.xlsx-B-gene; 41467_2024_46540_MOESM8_ESM.xlsx-B-gene_1
Genes (17): NIBAN3 TCL1A CYB561A3 LRRC26 ALOX5AP FAU PPP1R14B LTB DDX18 CYBA CLIC3 C12orf75 CCDC50 ZDHHC16 LAMP5 GZMB FCER1G

Column: 41467_2024_46540_MOESM8_ESM.xlsx-DC1-gene; 41467_2024_46540_MOESM8_ESM.xlsx-DC1-gene_1
Genes (304): BAG1 VAMP8 TRIM22 SAMHD1 TPT1 GNG5 ATP5PD AURKAIP1 GFRA2 FUOM HLA-DQA2 NPC2 NDUFA6 DRAP1 RSRP1 COX5B IQGAP1 CMTM3 NUCLEOLIN CCL17 POLE4 TAGLN2 CASP1 HNRNPA2B1 PEA15 MAF ACP5 C1orf162 COTL1 IGSF6 CANX KLF4 PPM1M NDUFA13 CAMK1 NDUFS5 UBC FPR1 PLTP CD1A EEF2 NCF1 MICOS10 CLIC4 CD302 BCL3 FTL RGCC SNX3 INSIG1 CYBA KCNK6 MAFF TRAF1 ALDH2 ALOX5 HCLS1 CREG1 APP TMSB10 PLEKHO1 BID MAFB PLSCR1 CEBPD AP2A2 CALHM6 HNRNPA3 HIGD2A NR4A2 CFD ARPC1B MIF AGPAT2 DDX5 CD69 ADAM15 IFI30 TLE5 RNF19B SLC2A3 CHCHD10 AVPI1 CD14 RNASE1 PARVB CLEC10A FMNL1 RNASET2 IVNS1ABP TMSB4X PCBP1 FAM174C COXFA4 TYROBP NDUFB7 TWF2 PKIB CD300E DAB2 ASAP1 YWHAH HSPA8 RAC1 SPINT2 PSAP SH3BGRL3 C1orf54 CAPNS1 C1QB LSP1 PIM3 HSPA1A S100A11 CLTB CD1B HSP90AB1 VSIG4 LAMTOR2 AP2S1 COX8A MYH9 GAS6 ITGA4 YBX1 HOMER2 CRIP2 ARHGAP10 PTMS ELOB HOOK2 CSTA LGALS1 YBX3 ATP5F1E PTGES2 COX6B1 MSN ZNF706 ATP5F1D NONO BEST1 PDIA3 MS4A7 HSPA1B LTC4S MARCKS COXFA4L3 AHNAK HCST MLEC ATP5MC3 GMFG TRIR RHOB HLA-DQA1 CKLF EMB NRROS XBP1 CREBL2 PPP1CA DNAJA1 SLC27A3 EIF4G2 NDRG2 TXNDC17 FKBP8 CTSZ PPT1 MCTP1 CXCR4 DUSP1 SERPINB4 NENF MKKS CD55 SIRPA MYLIP YWHAG ARPC2 SERPINB9 UQCR10 ARHGAP18 C1QC YWHAZ GNAI2 SRSF9 H1-4 CRIP1 TSPO CITED2 PDE4B SH2B3 ZYX ANAPC11 FAAP20 NDUFC2 GUK1 HMOX1 GNB2 SELENOT CD52 MS4A6A PID1 LAMTOR4 S100A6 NDUFA1 TAF15 DUSP2 HLA-DRB1 GRHPR LCP1 ALOX15 NFKBID NDUFB3 GNAS PFKP HLA-DRB5 NACA POLR2L EVL BLVRB BRI3 APBB1IP SAMSN1 LYZ VAMP5 NICOL1 CD1C HNRNPA1 BLOC1S1 FCER1A LIPA ARRB2 PSMB3 TUBA1B NUP98 FCGR2B TRAPPC5 LRRFIP2 F13A1 SPI1 GDI2 AKAP13 NFKBIA SERF2 CCDC107 FBP1 MTDH NOP53 RGS10 HSPB1 FNIP2 GLUD1 PPDPF TMEM160 PNRC1 QSOX1 PYCARD CD1E RALA PRDX5 CTSC ATF3 DAPP1 IL1R2 CALM1 JUND EFHD2 RGS2 SELENOH ZFP36L2 BAX PFN1 STAB1 TSPAN33 EZR RNF130 CD74 NDUFS6 HCAR2 SGK1 C1QA EMILIN2 LIMS1 ATP5MK PSMA7 KLF2 TGFB1 MRPL41 CCDC85B IL1RN NAPRT IL7R IFNGR2 NDUFS7 ADAP2 CST7 DDT FKBP1A ATP6V0C CTNNBIP1 RNASE6

Column: 41467_2024_46540_MOESM8_ESM.xlsx-DC2-gene; 41467_2024_46540_MOESM8_ESM.xlsx-DC2-gene_1
Genes (191): RNASE1 QPRT PYCARD PLEKHO1 ATP5F1D SERPINB9 CD9 LYZ MAP1S B3GNT5 FEZ2 VCAN NDUFA13 CD80 CST7 COTL1 GNB2 GPR183 CARD9 ICAM1 MLEC CKLF DUSP2 CEBPA TAX1BP3 PPP1R14A ST14 APP TBXAS1 GSTK1 LIPA CYBA TRAPPC5 CD36 BATF3 SLC4A7 NAIP REL DDT SPINT1 PIM3 HIGD2A LMNB1 PKIB RASAL2 ATF3 DUSP4 DRAP1 S100A4 TRIR UQCRC1 LIMS1 RNH1 RNASET2 HSPA1B NPR1 FTH1 RGS10 SPINT2 AP2S1 HLA-DQB1 PAXX EVL YBX1 MTDH QSOX1 BLNK CCDC85B IL7R TMSB10 SH3BGRL3 CORO1B DUSP1 SPI1 TNFRSF14 FBP1 ADAM15 PEA15 CBFB CITED2 FPR1 TACSTD2 HNRNPA2B1 ARPC1B ABL2 JUND DNASE1L3 PDIA3 NDUFS8 DENND1B CD1A P2RY13 KCNK6 CBR3 HOMER2 ALOX5 GMFG ACP5 CD1C CD1E IL1RN PLEKHO2 FTL NDUFB5 SERPINB1 HSP90AB1 IL4I1 ATP5MC3 ALDH2 ARHGAP10 TPM1 ANXA11 CTTNBP2 CLEC5A CD1B C1orf162 GNAI2 CLEC10A NAGPA RAMP1 SELENOH ASAP1 CALCRL CALM1 CAPNS1 RGCC LCP1 PSMA7 F13A1 FUOM PDXK CSNK2B WDFY4 PCBP1 S100B SDC2 PLEKHA5 MYH9 GAS6 HLA-DRB5 FURIN POLE4 CHCHD10 RAB3A RAB7A LIMD2 SLC27A3 JUNB CCL22 MMP12 CAMK1 NCF2 PID1 TSC22D4 C1QB DAPP1 FGD2 RAC1 PTMS ARHGAP18 YWHAZ FNIP2 ZYX PFKP GNAS VSIR RNASE6 TLE5 COX5B GPR157 CTNNBIP1 C1QA CTNNAL1 SIRPA DNAJC15 AKR7A2 APBB1IP ALCAM LAMP3 IFI30 ALOX15 CREBL2 IL1R2 CSTA TGFB1 PPM1M EGR1 LAMTOR1 CLTB FKBP8 CD83

Column: 41467_2024_46540_MOESM8_ESM.xlsx-DC3-gene; 41467_2024_46540_MOESM8_ESM.xlsx-DC3-gene_1
Genes (132): PTMS MZT2A DDX5 HSPA1A BASP1 DUSP2 ARF6 GNB2 SYNGR2 IGFBP7 GNAI2 MLEC S100B ATP5IF1 S100A6 RGCC SNX3 NDUFC2 OST4 PSMB9 ZNG1A CDK2AP2 TACSTD2 FTL RAMP1 DUSP1 HLA-DRB5 PCBP1 CD1A NENF COX8A VAMP8 CAMK1D RNPEP HLA-DQA1 NOP53 KHDRBS1 SMIM26 PPIA RAC1 ANXA2 LCP1 PNRC1 HSP90AB1 LGALS1 RAB31 TYROBP H2AZ2 NUCLEOLIN PFDN5 CITED2 FAAP20 DUSP23 CHLSN CLEC10A STUB1 LAG3 COXFA4 CRIP1 HLA-DQB1 BAX S100A11 BSG YBX1 PRKAR2B PSAP NDUFB10 GNAS YWHAH SOCS1 HLA-DQA2 CSK RAB32 MARCKSL1 CSTB NT5C CD300C HLA-DRB1 COX14 CD59 RHOG GPR171 C1QC TBCB SCARB1 DDT ZYX SNRPA SBSN LRRFIP1 CALM1 PIGP NUDT16 RBX1 AIF1 HLA-B EMP3 GPR137B PDLIM1 CALML5 C19orf53 CHCHD10 PDIA3 SLC27A3 ADISSP CAPG S100A10 PTGES2 CYBA PDCD2 CLIC1 SERF2 MIIP TTC39C UQCR10 COTL1 HSPA1B HLA-DPB1 PPDPF TRIR CRIP2 NAPRT PLCD1 FKBP8 GNG5 SRSF9 CD63 SELPLG IFITM2 KLF4 ATP5F1D SPI1

Column: 41467_2024_46540_MOESM8_ESM.xlsx-DC4-gene; 41467_2024_46540_MOESM8_ESM.xlsx-DC4-gene_1
Genes (84): RAC1 LYZ MARCKS PPP1R14A MAP4K4 GPR157 BASP1 VOPP1 CAMTA1 CCL17 SRSF9 WDFY4 DNAJC15 TXNIP NME3 IL32 MRPL41 RHOB DUSP1 PSMB9 TRIR TXN GPX4 H3-3A IFI6 ANKRD33B GAPDH BATF3 APOC1 CTSZ TREML1 DBNDD2 ECE1 ALOX15 SYNGR2 TBC1D8 NCCRP1 ZFP36L1 ENO3 EIF1 BTG1 PFN1 CCL18 GNG5 PLAAT3 PTMS DNASE1L3 HSPA1B SUB1 FNBP1 TUBA1C MGLL TMSB10 MAFF KIAA1671 RELB YPEL5 PACS1 COTL1 LGALS1 BAX AHNAK SERPINB9 RAMP1 PNRC1 GRSF1 GADD45A VAC14 MARCKSL1 GRAMD1A GRINA CYBA CFLAR TYROBP SOCS1 JUND TVP23A DUSP5 CXCL9 S100A4 HLA-DRB5 ID2 PPCDC TUBB2B

Column: 41467_2024_46540_MOESM8_ESM.xlsx-DCpro-gene; 41467_2024_46540_MOESM8_ESM.xlsx-DCpro-gene_1
Genes (83): PPIA PARVG ARF6 BATF3 HTT TMSB10 YBX1 TECR UBE2S CRIP2 MZT2A C1orf54 GNB2 ROGDI HNRNPL MYL6 H2AZ2 TMEM14A FMNL1 KRTCAP2 CKS2 HLA-DRB5 RGCC PPDPF ARHGDIB HLA-DRB1 BASP1 ZYX NENF PTMS SNX3 DCXR NAAA ALOX15 BAX PPY CHLSN KCNK6 CYBA AIP WDFY4 ADISSP MZT2B CTNNBIP1 CPVL TRIR PSMB9 FCER1A AGPAT2 ANXA2 DUSP1 CDK2AP2 TXN IGFBP7 GNAS C1orf162 SRSF9 NDUFS4 LIMD2 MACROH2A1 CFL1 RPP21 TMSB4X RAC1 SURF1 RAB32 COTL1 DGUOK LGMN HLA-DPB1 PPP4C MARCKSL1 BAG1 ETV6 RMI2 HLA-DQB1 HSP90AB1 CXCR3 ATP5F1D DUSP2 ERAP2 JUND NAGK

Column: 41467_2024_46540_MOESM8_ESM.xlsx-MP-gene; 41467_2024_46540_MOESM8_ESM.xlsx-MP-gene_1
Genes (250): TMEM176A CD9 TMED10 RAC1 SAT1 ACTB MAMDC2 GPNMB CALR DHRS7 CRIP2 PABPC4 CREG1 GAS6 DNAJC10 TPI1 ATP5F1D TAMALIN EMP1 YWHAE PDIA3 RRBP1 FXYD6 DDX24 EPB41L3 ACTR3 CREBL2 PDIA6 MAFB TUBB CHMP1B GAPDH CCDC47 CCL2 HSPA8 NFKBIA MCTP1 CFAP97 CEBPB CCL17 ITM2B HM13 SLC25A6 HSP90B1 BCAT1 GPR34 PGK1 DAB2 HSPA1A TMEM176B TPM4 MTSS1 RGS16 SPCS2 PTAFR CALML5 DDIT4 SPRR1B TUBA1A HNRNPA2B1 JUNB EIF2AK4 CST3 SRSF2 CALHM6 CCL14 PKM HLA-DMA NENF GYPC CDC42 TUBA1B LAP3 HSPA5 CCL13 CEBPD SPCS3 PSMD6 ANXA1 IL32 CD14 IFI27 YBX1 PID1 FKBP8 ACTG1 NUCB2 LTBP2 PPIB LENG8 STX11 COTL1 TTC7A CANX SRP14 ASAP1 SDF2L1 CD99 LCP1 PSME2 BID P4HB MGP NCF2 HLA-DPB1 PRDX1 TMED9 SSR1 ATP6AP2 CTSS NFKBID RAMP1 PEA15 LAIR1 FUCA1 ENTPD1 YWHAB FTL SELENOP LYZ CD68 CCL24 SEC11C IFI30 NME1 HNRNPU ITM2C SNX29 TWF1 CCT5 PTMS RGCC SERPING1 BCL3 MSR1 HSP90AA1 CALM2 ZFP36L2 CTSK HRH1 ALOX5AP PDIA4 CALU IL3RA MMP9 RGS2 SDC2 PNRC1 BTG1 YWHAZ NCF1 CYBB RNASET2 CTSD CD163 ARL4C SRGN IFITM3 APP TPM3 PA2G4 HLA-DRA MEF2C CFP BRI3 TSC22D3 FGL2 DNAJB11 DUSP1 NUPR1 CCL3 HLA-DQA2 TRIR CISH CHCHD10 FCER1G NRP1 CAPZB KLF4 ETV5 TRAM1 SGK1 B2M LRRFIP1 FKBP2 DPEP2 PMP22 NOP53 RAPH1 IGF1 SKP1 JUND ZFAND5 SERPINB5 CLEC10A MS4A6A MAFF MCUR1 HLA-DPA1 CIITA HLA-DRB5 WLS TMSB10 HSPA1B NTAN1 ZFP36L1 IL1R2 SBSN DBI CXCL3 CXCL12 HPGDS HSP90AB1 DNAJB1 PCBP1 GNAS FOLR2 DUSP6 CLEC4G HERPUD1 FGD2 HSPD1 C1orf162 C5AR1 ARHGAP5 HNRNPA3 MYL6 DUSP2 B3GNT2 CITED2 LILRB4 DDX21 HLA-DQB1 CCL18 RPN1 ARRB2 NUCLEOLIN EIF5A PSAP COLEC12 FTH1 CD209 CRIP1 LIMS1 PLEK HLA-C FXYD5 SUCNR1 ADAM9 AP2A2

Column: 41467_2024_46540_MOESM8_ESM.xlsx-MC-gene; 41467_2024_46540_MOESM8_ESM.xlsx-MC-gene_1
Genes (117): HDC RHEX TESC FAU NFKBIE ABRACL RP9 RANGRF CLIC1 GCSAML HLA-DRA TYROBP EEF2 S100A9 KRT14 CALML3 SELENOK HSPA1A SRGN UBC RAC2 CATSPER1 ALOX5AP SOX4 TPSB2 GALC VWA5A MS4A2 SSR4 CALML5 H3-3A SERF2 LGALS3 LTC4S FABP5 SLC18A2 DNAJC19 SERPINB1 ACSL4 CPA3 RAB27B TLN1 HLA-A HSPA1B SPNS1 UQCC5 IFI27 ELF2 ZNF331 RARRES1 TPT1 MGLL GRAP2 CREBRF GTF2A2 RELB S100A7 S100A6 KRT1 ARMCX3 ADCYAP1 HPGDS PTMA C15orf61 DAD1 DNAJB1 S100A8 HPGD SFN RNF7 IFITM2 ITM2A SEC61B JUP ARHGAP18 GATA2 SH3BGRL3 NICOL1 TRPV2 CYSTM1 FCER1G CAVIN2 PLIN2 SEC62 MZT2B SNX3 SVOPL CD63 PEX39 GABARAP CTTNBP2 ITM2C HLA-DRB1 CALB2 TPSD1 SEC61G CILP KRTCAP2 FTH1 RGS13 KRT10 CTSG CD74 LMO4 H3-3B MYL12A SLC45A3 SOCS1 DSC3 RNASEK ATP6V0E1 TBCA SBSN LAT COX17 FLOT1 TNIK

Column: 41467_2024_46540_MOESM8_ESM.xlsx-MEL-gene; 41467_2024_46540_MOESM8_ESM.xlsx-MEL-gene_1
Genes (31): CRYAB IFITM2 ACTB SAT1 CRABP2 CALML5 FABP5 CRABP1 MT2A HLA-DRB5 MMP17 COL1A2 CALML3 S100B LGALS1 TMSB4X YWHAZ PCSK1N HSPA1A OR7C1 FAM174C SERPINB5 GMPR SBSN CERCAM FTL RAB2A S100A8 SPRR1B OR7A5 HSPA1B
